Paper: PMC4992261
Gene lists read by software from the paper's tables and supplementary files (Rummagene). Names were converted to human gene symbols, whatever the organism studied; row order is not kept.

Column: 12986_2016_111_MOESM1_ESM.docx-0-Symbol
Genes (58): ACTC1 ADIRF ALPL ANGPTL2 C1QTNF1 CD14 CIDEA CLEC3B CORIN CTHRC1 EGR1 FCAR FOS GRIPAP1 HP IFITM1 IGFBP5 LEP LIMCH1 LOXL4 LRRFIP1 MGP MINDY1 MYL12A PABPC1 PALM PCSK5 PHGDH PHLDA1 PLIN4 PLS3 POSTN PRC1 PSAT1 PTGS2 QRFPR RCAN1 RPS4X SAA1 SAA2 SEMA3E SGK1 SHROOM4 SLC7A5 SPARCL1 SRPX2 STMN2 SUGCT SVEP1 THRSP TMTC3 TNS3 TOP2A TRIB3 TXNIP TYMS UBE2C ZNF394

Column: 12986_2016_Article_111.nxml--Symbol
Caption: Biosystems, by Life Technologies Corp., Austin, TX under the following conditions: 95 °C for **1**  Primer sequencesCYP1A1CYP1A2SULT1A1UGT1A1HPRT1
Genes (5): CYP1A1 CYP1A2 HPRT1 SULT1A1 UGT1A1

Column: 12986_2016_Article_111.nxml--Gene_Symbol
Caption: Biosystems, by Life Technologies Corp., Austin, TX under the following conditions: 95 °C for **1**  Primer sequencesCYP1A1CYP1A2SULT1A1UGT1A1HPRT1
Genes (8): ANGPTL2 CD14 CIDEA EGR1 FOS IGFBP5 PALM PSAT1
